Source: Rummagene, which extracts columns of genes from supplementary tables. Genes are given as human symbols even where the study used another organism, and not in the table's order.

Genes (12): JUN FOXA2 GSTM1 PVALB TH GADD45B MRAP2 ACTB CDKN1A KCNJ6 SLC6A3 CCL2
Column: npp201470x3.xls-Sheet1-Supplementary_Table_1_Primers_Used_for_qPCR_Validation
Caption: Click here for additional data file

Paper: PMC4104338
